Paper: PMC4756375
Gene lists read by software from the paper's tables and supplementary files (Rummagene). Names were converted to human gene symbols, whatever the organism studied; row order is not kept.

Column: srep21215-s4.xls-40_MPa_Unique-Unnamed_2
Caption: Supplementary Table S3
Genes (83): STRA6, BPHL, TMEM167A, SUN2, DDX51, PLPP3, HAUS4, AP2A2, QRICH1, GYG1, TES, RALA, DUSP26, IFT57, POGZ, QSOX1, CNOT2, EMC3, ITPK1, MRPL10, WRAP73, SMNDC1, STXBP3, GPR107, SF3B5, GALK2, SIVA1, H3-3A, HEATR3, ASF1A, NDUFB10, CRCP, NUCB1, ZNF3, UHRF2, FGD5, FOXP1, GSE1, DDX3X, HPRT1, MXRA7, CHRNA10, SART3, COPS6, NVL, GNG11, RAB30, MIMS2, LRRC45, TOP2A, RANGRF, APOA1, LMNB2, SACK1D, TMEM129, PLIN2, TP53INP2, NDUFC2, BCAT1, POLR2F, MRPL43, PPP1R8, COX11, RPL15, KCNT1, WRNIP1, DOCK1, SATB1, AIF1L, RFFL, SURF2, ABCD4, TXNDC15, IPO11, SRSF7, DHRS3, KLF9, PFKFB3, GGH, SLC7A5, SEC24A, U2AF1, GPI

Column: srep21215-s4.xls-60_MPa_Unique-Unnamed_2
Caption: Supplementary Table S3
Genes (12): RUSC1, POLR3B, ABCC5, RNF113A, NPY, IPO8, WSB1, SNRPD3, TFB2M, ZNF706, MDM4, PRP4K

Column: srep21215-s4.xls-80_MPa_Unique-Unnamed_2
Caption: Supplementary Table S3
Genes (20): SHC1, FZD8, ABHD13, DBF4, KCTD20, LSM1, DMAC2L, SNIP1, CNPY2, KPNA4, RBM12, NSL1, RAD54B, CCDC117, YOD1, BANP, DUSP1, TMEM121, HDAC8, CTH

Column: srep21215-s9.xls-0_vs_1h_and_0_vs_2h-Unnamed_2
Caption: Supplementary Table S8
Genes (24): F3, CNTNAP1, DUSP1, SNIP1, NUB1, RBBP7, TMEM121, PPP1R10, PLIN2, DUSP6, CNOT4, APEH, SUN2, CASP7, TP53INP2, KCTD20, IGFBP3, ARHGAP21, PFKFB3, TES, YOD1, UAP1, UHRF2, SACK1D

Column: srep21215-s6.xls-40_60_and_80_MPa_overlap-Unnamed_2
Caption: Supplementary Table S5
Genes (14): NDUFA3, YME1L1, HSPH1, RBBP7, EIF4B, CNTNAP1, DNAJC10, PUF60, LRRFIP2, SIRAL1, HK1, HSPB8, ASB11, DIDO1

Column: srep21215-s8.xls-0_vs_1h-Unnamed_2
Caption: Supplementary Table S7
Genes (12): WSB1, TMEM121, LRRC45, NDUFA3, RHPN2, PRP4K, COX5B, MDM4, GADD45B, DBF4, LRP10, DIDO1

Column: srep21215-s8.xls-0_vs_2h-Unnamed_2
Caption: Supplementary Table S7
Genes (25): DNAJC10, POGZ, MRPL10, ZNF3, CCDC117, POLR2F, PRDX6, PUF60, NEU1, ABHD13, MRPL43, BANP, BIRC5, DHRS3, DBF4, PPP1R8, HSPH1, WRNIP1, FZD8, UHRF2, HSPB8, AIF1L, YME1L1, TOMM40L, DNAJB6

Column: srep21215-s10.xls-Sheet1-Table_S9_Primers_for_real_time_qRT-PCR
Caption: Supplementary Table S9
Genes (8): HSPB8, CASP7, NET1, APLP1, EIF4B, DIDO1, HSPH1, F3

Column: srep21215-s2.xls-Sheet1-Unnamed_2
Caption: Supplementary Table S1
Genes (215): GNG2, YOD1, ASF1A, TSTD2, TMEM167A, NDUFA3, GSE1, CABLES1, ABCD4, RPL38, TRIM24, CNOT4, NUB1, KLF9, COX11, GALK2, YME1L1, DUSP1, CTH, BIRC5, DIDO1, RBM12, ZNF3, POLR3K, SRSF9, RAD54B, RNF113A, SLC4A1AP, H3-3A, CASP7, GGH, ASB11, IPO8, ANKH, BGLAP, AIF1L, LSM1, NET1, APLN, ANXA1, DBF4, ARHGAP21, ASAH1, FEZ2, DST, KCTD20, GNG11, PFKFB3, C6orf120, FOXP1, GYG1, SACK1D, CNTNAP1, POLR2H, MRPL10, FBXL3, ORC5, DMAC2L, HEATR3, APEH, TMEM129, FZD8, ZNF706, U2AF1, TRMT112, NSL1, TES, NDUFB10, CHRNA10, TIMM10, POLR2F, DDX23, BANP, HDAC8, DNLZ, MRPL43, RBPMS, TP53INP2, ARRDC4, TGFB2, NFE2L1, RHPN2, NDUFC2, AP2A2, GADD45B, FBL, ABCC5, RALA, TXNDC15, DUSP6, ABHD13, UAP1, NPY, SYNCRIP, NDUFAF3, IFT57, SIRAL1, RPL15, NVL, AKR1B1, TOP2A, CNOT2, WRAP73, RBBP7, PLK2, PRXL2B, DOCK1, SLC52A1, BPHL, PLIN2, IGFBP3, POLR2L, NEU1, MGAT4B, SMNDC1, POGZ, NDUFB8, SLC39A9, DNAJC10, LRRC45, POLR2G, TOMM40L, RFFL, DMTF1, USP6NL, COX5B, SIVA1, KRIT1, DUSP26, HSPB8, SART3, DHRS3, KPNA4, SNIP1, FGD5, DNAJB6, LTF, BCAT1, ITPK1, CNEP1R1, DDX3X, C15orf40, H1-4, TFB2M, GPI, UHRF2, WSB1, LMNB2, HPRT1, PUF60, APLP1, SURF2, STXBP3, LZTFL1, SEC24A, POLR3B, ZNF358, GPR107, SNRPD2, QSOX1, CCDC117, RPL36, SEMA3G, STRA6, RUSC1, EMC3, LRRFIP2, APOA1, PRP4K, USP37, HSPH1, LRP10, MDM4, HAUS4, KAT2B, SF3B5, F3, MIMS2, SNU13, ARIH2, ILRUN, RANGRF, SNRPD3, TBC1D14, PPP1R8, SHC1, SRSF7, CRCP, PER2, ATP2C1, IPO11, BOD1, WRNIP1, QRICH1, PLPP3, PRDX6, CNPY2, IL15RA, SLC7A5, BCAM, PPP1R10, AS3MT, COPS6, RAB30, MXRA7, TMEM121, GAPDH, EIF4B, NUCB1, SATB1, PPID, DDX51, HK1, SUN2, KCNT1

Column: srep21215-s7.xls-0_vs_1h-Unnamed_2
Caption: Supplementary Table S6
Genes (36): LRRC45, WSB1, TP53INP2, PLIN2, KCTD20, TES, NUB1, PPP1R10, YOD1, DUSP1, SACK1D, UAP1, RHPN2, RBBP7, CASP7, SUN2, CNOT4, UHRF2, TMEM121, DIDO1, MDM4, CNTNAP1, APEH, LRP10, DBF4, DUSP6, PRP4K, PFKFB3, NDUFA3, COX5B, IGFBP3, GADD45B, SNIP1, IFT57, ARHGAP21, F3

Column: srep21215-s7.xls-0_vs_2h-Unnamed_2
Caption: Supplementary Table S6
Genes (71): YME1L1, CABLES1, PFKFB3, NEU1, BOD1, PPP1R10, BIRC5, RPL15, HK1, ASB11, LSM1, UHRF2, DHRS3, DUSP6, PLK2, IL15RA, DNAJC10, KCTD20, TP53INP2, SUN2, FZD8, ABHD13, TOP2A, BANP, NUB1, RBM12, DNAJB6, CCDC117, PER2, HSPB8, AIF1L, SACK1D, SNIP1, UAP1, TMEM121, BCAT1, APLN, KPNA4, RBBP7, TES, TOMM40L, HSPH1, PPP1R8, CNOT4, RUSC1, GPR107, WRNIP1, YOD1, QRICH1, PUF60, PLIN2, APLP1, CASP7, MRPL10, DBF4, PRDX6, NVL, CNTNAP1, GSE1, ARHGAP21, F3, POLR2F, POGZ, DUSP1, ZNF706, MRPL43, ZNF3, EMC3, APEH, IGFBP3, FGD5

Column: srep21215-s3.xls-0_1_vs_40_MPa-Unnamed_2
Caption: Supplementary Table S2
Genes (145): TMEM129, ATP2C1, TOMM40L, SEC24A, ANKH, EMC3, PFKFB3, GALK2, IPO11, TMEM167A, FGD5, ASF1A, LMNB2, APLP1, POLR2F, HAUS4, GPR107, SRSF7, PLPP3, SF3B5, GNG2, PUF60, ASB11, CNOT2, UHRF2, SIRAL1, NDUFAF3, WRNIP1, POGZ, BCAT1, COPS6, SACK1D, ZNF358, SNRPD2, F3, APOA1, RANGRF, ITPK1, GGH, RALA, GAPDH, FEZ2, ARHGAP21, ZNF3, SURF2, DNAJC10, DDX3X, BCAM, RFFL, NUB1, SATB1, SIVA1, HSPB8, TRMT112, AP2A2, NDUFC2, PPP1R8, DNAJB6, SLC4A1AP, H3-3A, WRAP73, HSPH1, STRA6, DHRS3, COX11, COX5B, CHRNA10, SMNDC1, AIF1L, MXRA7, RPL15, DMTF1, PLIN2, C15orf40, SUN2, LZTFL1, FOXP1, NUCB1, GNG11, DUSP6, ABCD4, DIDO1, POLR2G, CRCP, YME1L1, SLC52A1, GPI, DUSP26, BGLAP, RBPMS, NDUFA3, DNLZ, SEMA3G, HPRT1, NVL, RBBP7, NEU1, MRPL10, IFT57, HK1, TXNDC15, H1-4, NDUFB8, CNEP1R1, RAB30, SART3, POLR2L, KCNT1, TP53INP2, AKR1B1, DST, QSOX1, CASP7, TES, TIMM10, RPL38, C6orf120, USP6NL, GYG1, SRSF9, NET1, GSE1, LRRC45, CNTNAP1, HEATR3, QRICH1, NDUFB10, ANXA1, DDX51, MRPL43, RPL36, UAP1, MIMS2, KLF9, PRXL2B, SLC7A5, TOP2A, BPHL, DOCK1, PER2, STXBP3, ASAH1, LRRFIP2, U2AF1, EIF4B

Column: srep21215-s3.xls-0_1_vs_60_MPa-Unnamed_2
Caption: Supplementary Table S2
Genes (70): PPP1R10, TRMT112, SRSF7, SIRAL1, CNTNAP1, IPO8, BGLAP, SRSF9, EIF4B, ASB11, DNAJC10, RUSC1, POLR2L, USP6NL, NPY, LRRFIP2, HK1, UHRF2, QRICH1, NET1, POLR2F, TFB2M, SLC39A9, APLP1, COX11, MDM4, PUF60, SEMA3G, DST, IGFBP3, HSPB8, DMTF1, ZNF706, SYNCRIP, SNRPD3, PRP4K, GNG2, FEZ2, MRPL43, C15orf40, PRXL2B, POLR3B, TIMM10, NDUFAF3, COX5B, RPL38, PLK2, CNOT4, C6orf120, POLR2G, SLC52A1, SLC4A1AP, RANGRF, YME1L1, NDUFA3, HSPH1, NDUFB8, WSB1, SNRPD2, RPL36, CASP7, ABCC5, RNF113A, TSTD2, RBBP7, BCAM, GADD45B, PER2, DIDO1, ATP2C1

Column: srep21215-s3.xls-0_1_vs_80_MPa-Unnamed_2
Caption: Supplementary Table S2
Genes (63): UAP1, NUB1, CNTNAP1, DBF4, NDUFA3, LZTFL1, HK1, DNAJB6, KCTD20, DNAJC10, SYNCRIP, LRRFIP2, ASAH1, ARHGAP21, F3, DNLZ, HDAC8, SUN2, CNOT4, ZNF358, HSPH1, TSTD2, LSM1, PUF60, ANXA1, TOMM40L, SIRAL1, GADD45B, SLC39A9, DIDO1, AKR1B1, CCDC117, SNIP1, DUSP6, NSL1, TMEM121, IGFBP3, CNPY2, PLK2, AP2A2, YME1L1, YOD1, GAPDH, SHC1, NEU1, CNEP1R1, H1-4, BANP, ANKH, HSPB8, EIF4B, CTH, FZD8, DMAC2L, RBPMS, PPP1R10, DUSP1, ABHD13, RAD54B, RBM12, RBBP7, KPNA4, ASB11

Column: srep21215-s5.xls-Overlaped_Genes-Unnamed_2
Caption: Supplementary Table S4
Genes (38): TRMT112, MRPL43, YME1L1, SIRAL1, COX5B, UHRF2, RANGRF, PRXL2B, POLR2F, DMTF1, NDUFAF3, DST, POLR2G, RPL38, PER2, QRICH1, NET1, SNRPD2, ATP2C1, SRSF7, BGLAP, FEZ2, CASP7, NDUFB8, BCAM, SLC52A1, SLC4A1AP, TIMM10, C15orf40, POLR2L, C6orf120, COX11, GNG2, SRSF9, SEMA3G, RPL36, APLP1, USP6NL
